Paper: PMC4707239
Gene lists read by software from the paper's tables and supplementary files (Rummagene). Names were converted to human gene symbols, whatever the organism studied; row order is not kept.

Column: Table2.docx-0-NAME_SYMBOL; Table1.DOCX-0-GENES_PROTEINS
Caption: interactome (Figure 1): the “MRN” model with MMP and REDOX/NO-related genes/proteins (Zeidán-Chuliá et al., **2**)  Click here for additional data file
Genes (211): DCN NFKBIE TKT HIF1A CREB1 ME2 AKAP5 IRF3 MMP14 IL1A EP300 PAWR PPP3CB TNF CDK1 CFLAR TRADD TFPI IL10RB MMP7 CCNA1 HNRNPD CSF2RB APAF1 PPP3CA IL1RAP MYC GSTA4 GAPDH MMP1 TNFRSF1A IL3RA PRKACB GPX2 GSS ALDOB NGF PDHB IL10RA NOS3 MMP13 MMP10 VEGFA ME3 TIMP2 GOT2 PRKCA AIFM1 BCL2L1 CASP10 ESR1 PPP3CC PTPN11 GPX1 NCF2 CTH TKTL2 SOD3 IKBKG IL10 PKLR CXCL8 MMP26 ATM ACAN CAPN1 BIRC2 BCL2 NOSIP GSTA1 TRAF2 MAP3K5 GSTM2 FADD NCOA3 MMP2 CAT PDHA2 PRDX6 GSTA3 NOS2 GSTM1 CDK4 CAMK1 FOS MYD88 NOSTRIN AKT1 CASP7 TALDO1 PPP3R1 NFKB2 IQGAP1 TP53 BAD PRKACG CREBBP BID HSPA4 RIPK1 CCND1 CD34 MMP19 ALDOC NFKB1 ALDOA FASLG CASP8 ABL1 NTRK1 MMP3 MMP16 TIMP1 GSTM3 LDHB SUMO4 DFFA MMP11 MMP20 MMP8 ELN JUN TRAF1 SERPINA1 PDHA1 MPO TONSL CIDEA ARNT PCNA LDHC IKBKB MMP9 SOD1 TNFSF10 IRAK1 LDHD CASP3 MPST CHST4 SMAD4 NFKBIZ DUSP1 PKM TIMP4 GOT1 PPP3R2 CASP6 KDR GSTK1 FLNA NFKBIA APP LDHA IL3 MMP24 FAS NFKBIB FOXM1 TKTL1 F12 MMP25 CHUK MMP15 GSTM4 WRN TNFRSF10A IRAK3 UBC FOXO3 CASP9 IL1R1 GSTM5 PRKAR2B SMAD3 DERA VCL CDKN1A PRKACA RELA HABP4 DFFB FLT1 ME1 BAX MAPK8 MMP17 BIRC3 CAPN2 PRKAR1A MAX RBL2 KISS1 MYB HSPA8 IL1B GSTP1 ENDOG IRAK2 PC GPI TIMP3 DYNLL1 CIDEB NDRG1 CCNE2 CYBA IRAK4 POLR2G TNFRSF10B CDK2

Column: fcimb-05-00102.nxml--NAME_SYMBOL
Caption: those in non- or less central members. After calculating each centrality value for the 2**1**  Nodes (genes/proteins) with the highest betweenness values from the “BIOMARK” interactome that integrates MMP-REDOX/NO (“MRN”) and apoptosis (“APOP”) subnetworksUBCJUNMMP14TP53MMP2MYBMMP9RELAEP300DFFBAPPNFKB1CASP3TIMP1CHUKAKT1DCNMAP3K5TRAF2IKBKBAverage+1 SD+2 SD
Genes (20): TIMP1 RELA TP53 UBC AKT1 NFKB1 CHUK JUN CASP3 MMP9 APP DFFB EP300 MAP3K5 MMP2 MYB DCN IKBKB TRAF2 MMP14
